Paper: PMC5403278
Gene lists read by software from the paper's tables and supplementary files (Rummagene). Names were converted to human gene symbols, whatever the organism studied; row order is not kept.

Column: ol-13-04-2003.nxml--Gene_name
Caption: including cellular adhesion, angiogenesis, proteolytic activities, cell cycle progression, cell cycle control and apoptosis (**Table I**)  PubMed search results.aERp53p21VEGFPGRTGFB1MYCCDH1IL6GSTP1c-JUNRARBCCND1ARAKTKi-67ERK1ERBB2EGFRIGFBP3EGFRbIGF1CDK2p73
Genes (20): AKT1, AR, ARHGAP24, CCND1, CDH1, CDK2, EGF, EGFR, ERBB2, GSTP1, IGF1, IGFBP3, IL6, MAPK3, MYC, PGR, RARB, TCEAL1, TGFB1, VEGFA
